Source: Rummagene, which extracts columns of genes from supplementary tables. Genes are given as human symbols even where the study used another organism, and not in the table's order.

Genes (38): ABCB1 ABCG5 ATG5 CCL11 CCL27 CD274 CD276 CENPF CHIT1 CIITA CTSC CXCL13 FCAR GIP GNAS HFE HMGCS2 IGSF6 IL2RG IL33R IL36B LCT LRP2 LTC4S MAP1B MAP3K14 MVD NOS3 SAMHD1 TGFBR3 TLR4 TLR6 TNFRSF11B TNFRSF1B USP47 VAV1 VPREB1 XRCC1
Column: gb-2012-13-7-r58-S1.DOC-2-Gene_symbol
Caption: samples from a 25-year-old male Malaysian cynomolgus macaque were used for genome resequencing. Figure **1**  Additional file 1Figures S1 to S5 and Tables S1 to S3. Figure S1: chromosomal distribution of fold coverage of quality controlled mapped reads (duplicates and unpaired mate-pair reads were filtered out) on the reference rhesus macaque genome are shown. All chromosomes exceed 37-fold. Figure S2: minimum coverage of quality controlled mapped reads (duplicates and unpaired mate-pair reads were filtered out) on the reference rhesus macaque genome is shown. Genomic regions with at least five-fold coverage were used in the SNV analysis. Figure S3: SNV density along each chromosome. The red and blue lines represent the number of heterozygous and homozygous SNVs in 1 Mb windows, respectively. The step size of window sliding was 100 kb. Figure S4: small indel discovery rate and rhesus macaque genome quality. The red and blue lines represent the rate of small deletions and insertions, respectively, with given rhesus macaque genome sequence quality values (QVs). Small indels at sites having QV < 45 in the rhesus macaque genome sequence were filtered out. Figure S5: distribution of large-indel lengths identified in the cynomolgus macaque genome. Indels were identified using the distance information from the mate-pair libraries. Indel regions containing ambiguous genome sequences were excluded. Table S1: summary of SOLiD libraries and sequence reads (mapped to the Vietnamese cynomolgus macaque genome sequence). Table S2: pattern of nucleotide changes. Table S3: immune- and drug-response genes with completely segregating nonsynonymous SNVs between cynomolgus and rhesus macaques  Click here for file

Paper: PMC3491380
